Paper: PMC5567800
Gene lists read by software from the paper's tables and supplementary files (Rummagene). Names were converted to human gene symbols, whatever the organism studied; row order is not kept.

Column: v1.xml-Table_1-Gene_Name
Genes (17): ANGPT2, APLN, CDKN2B, CITED2, DLL4, EGR1, EGR3, FLT1, GAPDH, HEY1, HMOX1, KDR, NDN, NRP1, NRP2, SPRY1, SPRY4
